Paper: PMC9573014
Source: Rummagene, which extracts columns of genes from supplementary tables. Genes are given as human symbols even where the study used another organism, and not in the table's order.

Column: sensors-22-07407.nxml--No
Caption: as relatively independent pressure vectors. The eight-channel strain gauge sensor layouts are listed in **Table 1**  Eight-channel strain gauge sensor layoutp1p2p3p4p5p6p7p8
Genes (3): EXOSC10, EXOSC2, EXOSC9
